Paper: PMC7468096
Source: Rummagene, which extracts columns of genes from supplementary tables. Genes are given as human symbols even where the study used another organism, and not in the table's order.

Column: bsr-40-bsr20200935.nxml--Gene_symbol
Caption: the 2−ΔΔCT method [28]. Primer sequences used in the present study were provided in **Table 1**  Primer sequences for the key genesGBP2EIF4EPRR15ANAX2DDX5TARDBPPRSS12HNRNPA3PFDN2NCF1RGS10C3AR1GNG11TYROBPTMSB4XC1QCGAPDH
Genes (16): C1QC C3AR1 GNG11 TMSB4X NCF1 PFDN2 HNRNPA3 PRSS12 TARDBP RGS10 DDX5 GAPDH GBP2 EIF4E PRR15 TYROBP
